Paper: PMC12727082
Source: Rummagene, which extracts columns of genes from supplementary tables. Genes are given as human symbols even where the study used another organism, and not in the table's order.

Column: ad-17-1-159.nxml-Table_3-Genes
Genes (6): APOE, BMAL1, DKK1, MARK3, TREM2, VPS35
